Paper: PMC8772140
Gene lists read by software from the paper's tables and supplementary files (Rummagene). Names were converted to human gene symbols, whatever the organism studied; row order is not kept.

Column: 13148_2022_Article_1232.nxml--Closest_gene
Caption: Next, we investigated the biological function of the **2**  The 25 CpGs associated with HFmeRisk modelPTF1ADLGAP1ITGB1BP1SLC1A4ZBTB20FBXO28GDF7SLC25A2GRIK4MYOM2CACNA1HVIPR2GRM4DIP2CCDH4FOXD3KCNIP4HIF1ANDYRK2CYP2E1GARSADPGKRHOBTB1MRI1VAX1
Genes (24): ADPGK, CACNA1H, CDH4, CYP2E1, DIP2C, DLGAP1, DYRK2, FBXO28, FOXD3, GDF7, GRIK4, GRM4, HIF1AN, ITGB1BP1, KCNIP4, MRI1, MYOM2, PTF1A, RHOBTB1, SLC1A4, SLC25A2, VAX1, VIPR2, ZBTB20

Column: 13148_2022_1232_MOESM2_ESM.xlsx-Supplementary_Table_2-Unnamed_14
Caption: version is shown in Table 1, the full version is shown in Additional file **2**  Additional file 2. Supplementary tables
Genes (191): AASDH, ABLIM1, ADAMTS3, ADD3, ADGRD2, ADGRL4, AGBL1, AKAP8L, ARL4A, ASIC2, ASPA, ATP8A2, BBS2, BICD2, BORCS5, BTG2, BTNL2, CACNA1H, CACNG7, CC2D2A, CCDC110, CDH4, CDK10, CEACAM20, CFAP20DC, CHLSN, CHMP4C, CLK4, COBL, COL11A1, COL4A1, CPEB2, CPLX1, CPNE4, CRYM, CSNK1E, CTNND2, CYP2E1, CYRIA, DDO, DEGS2, DIPK1A, DLGAP1, DMRT1, DOCK9, DPM2, ELN, ELOVL2, ENOX1, ENTPD4, EPM2A, EPS8L2, ERCC5, FANCA, FAT1, FBXO28, FGF23, FHL2, FTH1, FXN, FZD5, GDF7, GPR78, GRIK4, GRM4, GUK1, HLA-A, HNRNPUL1, IBTK, IFT70A, IL6, INPP5A, INTS1, IRX1, ITGB1BP1, JMY, JTB, KCNIP4, KCNK7, KCNQ2, KIF25, KLC3, KLK8, LAG3, LCE6A, LCN6, LHX8, LIMCH1, LRIT2, LRRC8B, LYNX1, LYPD6B, MAK, MAN1C1, MAP3K5, MAP4K4, MAST1, MBNL2, MCHR2, MEAK7, MLKL, MRI1, MRPL50, MX1, N4BP1, NCAPG, NCOA6, NDRG3, NDUFS5, NEMP2, NLRC5, NRP1, NTN1, NWD1, OR5M10, OSMR, PAX5, PCDHA2, PCDHA7, PCDHB16, PCDHGA2, PCK1, PDIA5, PDZK1IP1, PGAP3, PHAF1, PI16, PLCL2, PPFIBP2, PRR4, PRRT1, PSKH1, PTBP3, PTPRN2, PTPRR, RABGGTB, RASSF5, RBFOX3, RFX1, RHOBTB1, ROBO1, RPL28, SCARA5, SDK1, SETBP1, SFTPC, SLC13A4, SLC1A4, SLC25A2, SLC35B3, SLC39A12, SLC52A3, SLC6A5, SLIT3, SNX9, SOCS3, SOD2, SOD3, SPO11, SPOCK1, SPON2, SQLE, SYCP2L, TAS1R2, TBC1D9, TENM2, TGIF1, TGM6, THAP2, THBS4, TP53BP1, TPM1, TRHR, TRIM11, TRIM4, TRPS1, TULP3, TVP23A, UMOD, UMPS, USP30, USP35, VIP, VIPR2, YIPF1, ZBTB20, ZFPM2, ZIC1, ZNF300, ZNF577, ZNF787

Column: 13148_2022_1232_MOESM2_ESM.xlsx-Supplementary_Table_11-Unnamed_6
Caption: version is shown in Table 1, the full version is shown in Additional file **2**  Additional file 2. Supplementary tables
Genes (8): CDH4, CYP2E1, GRIK4, GRM4, MRI1, SLC1A4, SLC25A2, VIPR2

Column: 13148_2022_1232_MOESM2_ESM.xlsx-Supplementary_Table_12-Unnamed_4
Caption: version is shown in Table 1, the full version is shown in Additional file **2**  Additional file 2. Supplementary tables
Genes (11): CACNA1H, CDH4, CYP2E1, GARS1, GDF7, GRIK4, GRM4, MRI1, RHOBTB1, SLC1A4, VIPR2
